Paper: PMC10623940
Gene lists read by software from the paper's tables and supplementary files (Rummagene). Names were converted to human gene symbols, whatever the organism studied; row order is not kept.

Column: CPR-56-e13493-s001.docx-2-Gene_symbol
Caption: ability, and the degree of increase was inversely proportional to the atmospheric pressure (Figure **S1A,B,D,E**)  Data S1. Supporting Information  Click here for additional data file
Genes (108): ABL1, ACACA, AKT1, ALK, ARHGEF2, ATF4, BAD, BCAR1, BID, BIRC5, BMX, BRCA1, BTK, CAMK4, CASP6, CASP8, CASP9, CCNB1, CCND3, CCNE1, CD19, CD247, CD4, CDC25A, CDK1, CDK2, CDK7, CDKN1B, CHEK1, CREB1, CRK, CTTN, DUSP1, EGFR, EIF2S1, EPOR, ERBB2, ESR1, EZR, FOS, FOXO1, FOXO3, G3BP1, GAP43, GJA1, GSK3A, HDAC2, HDAC8, HSP90AB1, IKBKG, IL10RA, IL13RA1, IRS1, JUN, KCNA3, KDR, KIT, KRT18, LAT, LCP2, LYN, MAP2K1, MAP2K3, MAP3K5, MAPK14, MAPK6, MAPT, MARCKS, MITF, MYC, NF2, NFKB2, NFKBIB, PAK2, PAK3, PDGFRA, PEA15, PLCB3, PLCG1, PPP2CA, PRKCA, PRKCZ, PTEN, PTK2, PTK2B, RAF1, RASGRF1, RB1, REL, RELA, RPS6KB1, RYR2, SHC1, SMAD1, SMAD2, SMAD3, SMC1A, SNCA, SP1, SRC, STAT6, STK11, STMN1, TP53, TYK2, VASP, VAV1, WAS

Column: CPR-56-e13493-s001.docx-3-Gene_symbol
Caption: ability, and the degree of increase was inversely proportional to the atmospheric pressure (Figure **S1A,B,D,E**)  Data S1. Supporting Information  Click here for additional data file
Genes (116): ABL1, ACACA, ACLY, AKT1, ALK, APP, ATF4, ATP1A1, ATRIP, AURKB, BAD, BCAR1, BCL2, BRAF, BRCA1, BTK, CALM1, CASP9, CCNB1, CCND3, CDC25A, CDC25C, CDK1, CDK2, CDK7, CHEK2, CREB1, CSNK1A1, CTNNB1, CTTN, DAB1, DAPP1, EGFR, EIF2AK2, EIF4EBP1, EPB41, EPOR, ESR1, EZR, FGFR1, FOS, FOXO3, FOXO4, GAB1, GAP43, GATA1, GRIA1, GRIN2B, GRK1, HDAC1, HDAC3, HDAC5, HGS, HNF4A, HSP90AB1, HSPB1, IKBKG, IRS1, ITGB3, ITGB4, JAK1, JAK2, JUN, KDR, KSR1, LCP2, LIPE, LYN, MAP2K1, MAP2K6, MAP2K7, MAP3K5, MAPK14, MAPK3, MAPK6, MAPT, MARCKS, MED1, MET, MYL2, NOS3, PDGFRA, PDGFRB, PPARG, PPP1CA, PRKCD, PRKCE, PRKD1, PRKDC, PTEN, PTK2B, PXN, RAF1, RB1, REL, RELA, RET, RPS6, RPS6KB1, SMAD2, SMAD3, SNCA, SRC, STAM2, STAT1, STAT3, STK11, STMN1, SYK, SYT1, TH, TP53, VASP, VAV1, WAS, YWHAZ
